Gene lists read by software from the paper's tables and supplementary files (Rummagene). Names were converted to human gene symbols, whatever the organism studied; row order is not kept.

Genes (52): ACCSL, ADCY2, ARGFX, BMP15, CALB1, CASQ1, CIDEA, COL6A3, COX7A1, COXFA4L2, CXCL10, DENND6B, DUXA, ELMO1, FAM163A, GJB4, IGSF22, ITGB8, KPNA7, LAMB3, LTC4S, MAP10, MMP19, MRO, MYH7B, NECTIN4, NLRP3, NRCAM, OXT, PDE2A, PPP1R3C, PPP1R3E, PSMB8, PWWP3B, RASSF5, RERG, RFX3, RGS2, S100A3, SCIMP, SP140, SPP1, STMN2, TBX18, TMTC2, TNFRSF1A, TNFSF18, TPPP, TRIM64, UBA7, ZSCAN4, ZSCAN5B
Column: Table2.XLSX-Sheet1-Gene_Symbol

Genes (156): ADAMTS12, ADGRF5, ADM, AKT1, AKT2, AKT3, ALDH3B1, ANGPTL4, ANK1, ANKRD55, ATP13A5, ATP1A2, BECN2, C1QTNF1, C1QTNF3, C1QTNF6, C4A, CA2, CASQ1, CCDC80, CCN1, CLCN4, CLEC14A, CNN1, CNRIP1, COL15A1, COL1A1, COL3A1, COL5A1, COL5A2, CPXM1, CSRP3, CTHRC1, CTSK, CXCL12, CYP3A4, DENND6B, DHX58, DPT, EFEMP2, EGFLAM, ELMO1, FBLN7, FGF7, FKBP10, FMOD, FSHR, GEM, GPC6, GPX7, GRIA2, GRIA3, GSTA1, GYPC, HERC6, IFI16, IFI44, IFI44L, IFI6, IFIH1, IFIT3, IFIT5, IFITM1, IFITM3, IGFBP5, IGSF22, INHA, ISG15, ISG20, LUM, MAP2, MATN2, MCPH1, MMP9, MRC2, MX1, MX2, MYH7B, NDP, NR5A1, NRP1, OIT3, OLFML3, OLR1, PAMR1, PAPSS2, PDLIM3, PI15, PID1, PIEZO2, PLAT, PLAUR, PLOD1, POSTN, PRELP, PRSS35, PSMB8, PYGL, RARRES2, RASA3, RBMS3, RBP1, RIGI, RNF17, RSAD2, RTP4, SAMD9, SCG2, SCRN1, SEMA3C, SEMA6D, SERPINB2, SERPINH1, SFRP4, SMOC2, SNAI2, SNX31, SOD3, SP140, SPON1, SPRY1, ST3GAL1, STAU2, STMN2, STRA6, SUCNR1, TAPBP, TF, TGFB1I1, THBS1, THBS2, THBS3, THY1, TIMP3, TKTL1, TMEM176A, TMEM176B, TMEM35A, TMEM9, TNC, TNFSF18, TNFSF4, TPPP, TRIM34, TRIM64, TSHZ2, TUBB2A, UBA7, UCHL1, UGGT2, UPK1B, USP18, VCAN, VIM, XAF1, ZNF385B
Column: Table3.XLSX-Sheet1-Gene_Symbol

Genes (12): CASQ1, DENND6B, ELMO1, IGSF22, MYH7B, PSMB8, SP140, STMN2, TNFSF18, TPPP, TRIM64, UBA7
Column: Table1.XLSX-Sheet1-Gene_Symbol; DataSheet1.docx-2-Gene_Symbol

Paper: PMC11521815
